Paper: PMC12184396
Source: Rummagene, which extracts columns of genes from supplementary tables. Genes are given as human symbols even where the study used another organism, and not in the table's order.

Column: pnas.2421883122.sapp.pdf-20-LRRC8C_LRRC8A
Genes (9): BIRC3 CDC20 CDH2 EPHA8 GJB1 HSP90AA1 JAG1 LRRC8C MCL1

Column: pnas.2421883122.sapp.pdf-21-CDH2_EPHA2
Genes (10): BIRC3 CDC20 EPHA2 EPHA8 HSP90AA1 HYKK JAG1 MAD2L1BP NAIP WNT5B

Column: pnas.2421883122.sapp.pdf-22-JAG1
Genes (12): BIRC3 CDC20 CDH2 CTNND2 EPHA2 EPHA5 EPHA8 HSP90AA1 JAG1 MCL1 NAIP WNT5B

Column: pnas.2421883122.sapp.pdf-23-HSP90AA1
Genes (10): BIRC3 CDC20 CEP41 HSP90AA1 JAG1 MCL1 NAIP NECTIN1 NFASC WNT5B

Column: pnas.2421883122.sapp.pdf-24-BIRC3
Genes (10): ARHGAP5 CDC20 CDH2 CTNND2 EPHA2 EPHA5 EPHA8 HSP90AA1 MCL1 NAIP

Column: pnas.2421883122.sapp.pdf-25-WNT5B
Genes (10): BIRC3 CDC20 CDH2 CTNND2 EPHA2 EPHA8 HSP90AA1 JAG1 MCL1 WNT5B

Column: pnas.2421883122.sapp.pdf-26-LRRC8A
Genes (12): ARHGAP5 BCL11A BIRC3 CDH2 EPHA2 EPHA5 HSP90AA1 JAG1 JAG2 LRRC8A NAIP WNT5B

Column: pnas.2421883122.sapp.pdf-27-LRRC8A
Genes (11): ARHGAP5 BCL11A CDC20 CDH2 EPHA2 HSP90AA1 LRRC8A NAIP NECTIN1 NFASC WNT5B

Column: pnas.2421883122.sapp.pdf-28-EPHA2
Genes (12): BIRC3 CDC20 CDH2 CTNND2 EPHA2 EPHA5 HSP90AA1 JAG1 LRRC8A MCL1 NAIP WNT5B

Column: pnas.2421883122.sapp.pdf-29-BIRC3
Genes (9): BIRC3 CDC20 EPHA2 EPHA5 HSP90AA1 JAG2 LRRC8A MAD2L1BP NAIP

Column: pnas.2421883122.sapp.pdf-30-BCL11A
Genes (14): ARHGAP5 BCL11A BIRC3 CDC20 CDH2 CTNND2 EPHA2 EPHA5 HSP90AA1 JAG1 JAG2 LRRC8A NAIP WNT5B

Column: pnas.2421883122.sapp.pdf-31-MCL1
Genes (12): ARHGAP5 BIRC3 CDH2 CTNND2 EPHA2 EPHA5 EPHA8 HSP90AA1 JAG1 MCL1 NAIP WNT5B

Column: pnas.2421883122.sapp.pdf-32-HSP90AA1
Genes (14): ARHGAP5 BCL11A BIRC3 CDC20 CEP41 EPHA2 EPHA5 EPHA8 HSP90AA1 LRRC8A MCL1 NAIP NECTIN1 WNT5B

Column: pnas.2421883122.sapp.pdf-35-FGFR3_MCL1
Genes (13): ACVR2B CDH2 FGF8 FGFR4 GJC1 HHEX KCNA1 MCL1 MDM4 NRCAM WNT5B YTHDC2 YY1

Column: pnas.2421883122.sapp.pdf-36-COBL; pnas.2421883122.sapp.pdf-53-KCNA1
Genes (12): BIRC3 COBL FGF8 FGFR3 FGFR4 HHEX KCNA1 NRCAM PPM1D RSPO3 WNT5B YY1

Column: pnas.2421883122.sapp.pdf-37-NRCAM
Genes (14): CDH2 COBL FGFR3 FGFR4 GJC1 HFM1 HHEX KCNA1 LSM14A MAD2L1BP MDM4 NRCAM PPM1D YY1

Column: pnas.2421883122.sapp.pdf-38-ACVR2B; pnas.2421883122.sapp.pdf-55-ACVR2B
Genes (14): ACVR2B BIRC3 CDH2 FGF8 FGFR4 GJC1 HHEX KCNA1 MCL1 MDM4 PPM1D WNT5B YTHDC2 YY1

Column: pnas.2421883122.sapp.pdf-39-PPM1D; pnas.2421883122.sapp.pdf-56-PPM1D
Genes (13): BIRC3 COBL EP400 FGF8 FGFR3 FGFR4 HHEX MCL1 MDM4 NFASC WNT5B YTHDC2 ZNF473

Column: pnas.2421883122.sapp.pdf-40-LSM14A; pnas.2421883122.sapp.pdf-57-LSM14A
Genes (11): ARHGAP5 BIRC3 CDH2 COBL FGF8 FGFR3 GJC1 KCNA1 LPAR1 MCL1 POLR2K

Column: pnas.2421883122.sapp.pdf-41-BIRC3; pnas.2421883122.sapp.pdf-58-BIRC3
Genes (15): BIRC3 CDH2 COBL EP400 FGFR3 FGFR4 KCNA1 LPAR1 MCL1 MDM4 NRCAM POLR2K PPM1D WNT5B YY1

Column: pnas.2421883122.sapp.pdf-42-ACVR2B; pnas.2421883122.sapp.pdf-59-ACVR2B
Genes (19): ACVR2B ARHGAP5 BIRC3 CDH2 COBL EP400 FGF8 FGFR3 FGFR4 HHEX LPAR1 LSM14A MYCN NFASC NRCAM PPM1D WNT5B YY1 ZNF473

Column: pnas.2421883122.sapp.pdf-43-LPAR1; pnas.2421883122.sapp.pdf-60-LPAR1
Genes (16): ACVR2B ARHGAP5 CCNJ CDH2 COBL EP400 FGF8 FGFR4 HNRNPL LPAR1 MCL1 MDM4 PPM1D RSPO3 YTHDC2 YY1

Column: pnas.2421883122.sapp.pdf-44-NRCAM
Genes (13): ACVR2B CDH2 COBL EP400 FGFR3 FGFR4 HHEX MCL1 MDM4 MYCN PPM1D WNT5B YY1

Column: pnas.2421883122.sapp.pdf-45-ACVR2B
Genes (14): BIRC3 COBL COP1 EP400 FGF8 FGFR4 HHEX KCNA1 LPAR1 MCL1 MDM4 NRCAM WNT5B YY1

Column: pnas.2421883122.sapp.pdf-46-NRCAM
Genes (13): ACVR2B BIRC3 COP1 EP400 FGFR4 HHEX HNRNPL LPAR1 LSM14A MAD2L1BP PPM1D YTHDC2 YY1

Column: pnas.2421883122.sapp.pdf-47-COBL
Genes (16): ACVR2B BCL11A BIRC3 CCNJ COP1 FGFR3 FGFR4 GJC1 HNRNPL LSM14A MCL1 NRCAM RPL37A SPOP YTHDC2 YY1

Column: pnas.2421883122.sapp.pdf-48-CCNJ
Genes (13): ACVR2B ARHGAP5 BIRC3 CDH2 FGF8 FGFR3 FGFR4 HHEX KCNA1 LSM14A MDM4 PPM1D YY1

Column: pnas.2421883122.sapp.pdf-49-FGF8_WNT5B
Genes (18): ACVR2B ARHGAP5 CDH2 FGF8 FGFR4 HHEX HNRNPL KCNA1 LPAR1 LSM14A MCL1 MDM4 NRCAM POLR2K PPM1D RPL37A WNT5B YY1

Column: pnas.2421883122.sapp.pdf-50-YY1_HHEX_MYCN
Genes (14): ACVR2B ARHGAP5 BIRC3 EP400 FAT1 FGF8 HHEX KCNA1 MCL1 MDM4 RPL37A SPOP WNT5B YY1

Column: pnas.2421883122.sapp.pdf-52-FGFR4_FGFR3
Genes (14): ACVR2B CDH2 COBL FGF8 FGFR4 GJC1 HHEX KCNA1 MCL1 MDM4 NRCAM WNT5B YTHDC2 YY1

Column: pnas.2421883122.sapp.pdf-54-LSM14A
Genes (13): CDH2 COBL FGFR3 FGFR4 GJC1 HFM1 HHEX KCNA1 MAD2L1BP MDM4 NRCAM PPM1D YY1

Column: pnas.2421883122.sapp.pdf-61-NRCAM
Genes (12): ACVR2B CDH2 EP400 FGFR3 FGFR4 HHEX MCL1 MDM4 MYCN PPM1D WNT5B YY1
